Paper: PMC5102383
Source: Rummagene, which extracts columns of genes from supplementary tables. Genes are given as human symbols even where the study used another organism, and not in the table's order.

Column: pone.0165913.s006.xlsx-Table_S3-Supplementary_Table_3A_Genes_increased_in_SY_group
Caption: in SY are listed in descending order, with the most significant one being PHLDA1. **S3A Table**  MSigDB collections used in our current study, as defined by Genomica.(XLSX)  Click here for additional data file
Genes (9): BAG5 CCND1 CDT1 FJX1 HOGA1 PDK1 RGS20 TAS2R46 UTP11

Column: pone.0165913.s006.xlsx-Table_S3-Supplementary_Table_3B_Genes_decreased_in_SY_groups
Genes (90): ACOT13 ACVRL1 ACYP1 ALOX5 AQP5 ARMCX2 ARSD ASB9 BACE2 BAMBI BCORL1 C1orf162 CCDC88A CCRL2 CDK2AP2 CEP162 CFB CFHR1 CHID1 CLEC10A CLEC12B CLEC1A CREB3L4 CRYM CYB561D2 DCD DGKD DNAI3 DNALI1 DPM3 DPY19L2 ECE2 EML3 ENTREP1 FCGR3A FCRLB GASK1A GCNT1 GYG2 HEYL HNMT IQCK KCNA6 LAGE3 LDLRAP1 LRIF1 MAGEH1 MCTS2 MELTF MON1B MRPS12 MTRES1 NDST2 NEK1 NPC2 NTRK3 ODC1 OGG1 P4HA2 PADI2 PCDH10 PHF20 PHLDA1 PIP PIWIL4 PLEKHJ1 PROM1 RAMP2 RASSF4 RHOH RNASE6 RUNX3 SCGB2A2 SFMBT2 SH3BP4 SLC1A4 SOD2 ST6GAL1 STXBP1 SYCP3 TCIM TCTN3 TIGD2 TLR10 TRANK1 TVP23A VEPH1 VIM ZNF35 ZSCAN26

Column: pone.0165913.s004.xlsx-Table_S1-Supplementary_Table_1A_Gene_increased_with_aging
Caption: a heat map in Fig 3. There were 186 genes increased and 156 decreased (**S1A and S1B Table**)  Gene transcripts altered with chronological aging.(A) List of gene transcripts increased with chronological age (n = 186). Transcripts are ordered by p<0.01, and ordered by p-value. (B) List of gene transcripts decreased with chronological age (n = 156) using p<0.01, and ordered by p-value. FC = fold change. P-values were adjusted for multiple hypotheses testing as indicated.(XLSX)  Click here for additional data file
Genes (178): ACKR2 ACKR3 ACKR4 ADAMTS5 ADAMTSL3 ADD3 ADGRD1 ADH1B ADM ANGPTL5 APOL6 APP ARHGAP12 ARHGAP25 ARHGDIB ARL4C B2M BCAT1 BMPR2 C1QB C1QTNF7 C1R C1S C2 C3 CALM2 CAVIN2 CCDC152 CCL13 CCL21 CD209 CD34 CDC50A CFD CFH CHL1 CHRDL1 CHSY1 CILP CLDN11 CLIC2 CNN3 CPA3 CPE CPT1A CRABP2 CRISPLD2 CSF2RB CTHRC1 CXCL12 CXCL14 CYP4X1 DLG5 DNAJC10 DPT DPYD EBF1 EDA2R EFEMP1 EGLN1 EGLN3 EMP1 FBLN2 FBLN5 FBN1 FBXW7 FCGR2A FCGR2B FCGR2C FHL1 GALNT10 GALNT12 GAS1 GDF10 GFPT2 GIMAP2 GNG12 GPR173 GRAMD2A HLA-F HOXA13 HOXD8 HS3ST1 IL6ST INHBB INSM1 IRAK2 ITGAV ITM2A ITM2B ITPRIPL2 KIRREL1 LAMC1 LIMA1 LIMCH1 LMO2 LOX LRRC25 LTBP2 LUM LYVE1 MAN1A1 MFAP4 MGP MMRN1 MRC1 MS4A6A MSN MYO7A NAV1 NOVA1 NPTN NRP1 NT5E P4HA1 PALLD PCDHB10 PCDHB14 PCDHB16 PDCD1LG2 PDGFC PDGFRA PHC3 PID1 PIK3AP1 PJA2 PLA2G2A PLPP3 POSTN PPP1R3B PTGFR RAP1B RASSF4 RECK RHOJ RNASE1 RNF19A ROBO1 ROR2 RRAGB RRAS2 S1PR1 SCD5 SEC23A SERPING1 SIGLEC8 SLCO2B1 SLIT3 SMIM17 SPOCK1 SPRR2E SPRY1 SSPN STC2 SVEP1 SYPL1 SYT15 TDRP TFPI TGFBR3 THBS2 TLR4 TLR7 TMEM176B TMEM255A TMEM45A TMSB4X TNFAIP2 TPSB2 TRIM14 TSNAX UGT3A2 USP53 VOPP1 VPS13C VWA5A YY2 ZEB1

Column: pone.0165913.s004.xlsx-Table_S1-Supplementary_Table_1B_Genes_decreased_with_aging
Genes (149): ABCC5 ADH6 ALDH3A1 ALDH3A2 ANXA9 APBA2 ARHGAP24 ARHGAP32 ARNT2 ASPRV1 AVPI1 BARX2 BCAN BCKDHB BCL2A1 BIRC5 BLMH BTRC BZW2 CAPN3 CDC6 CEBPB CEBPG CENPA CERT1 CHD7 CLCA4 CLEC12B CMYA5 CNOT11 CPA4 CPM CRABP1 CRACD CTSV CYP1A1 CYP1A2 DCT DESI2 DLX3 EFNB2 ELFN2 ELOVL7 EREG ESYT3 FAM76A FHOD3 FNIP2 GBP6 GDA GINS2 GK GPM6B GPR143 GPR155 GRAMD1C GREB1 H1-1 HMGCR HNRNPAB HSPB8 IFRD1 IGFBP3 IRF4 IRS2 ITGA6 JMY JPH1 KANSL2 KCNK2 KIT KLK11 LEF1 LGI3 MCOLN3 MEMO1 MITF MKI67 MLANA MOCS3 MRPS30 MUC15 MXD1 MYC MYCBP2 NOP56 NPR3 NUSAP1 NWD2 OCA2 ODC1 OTX1 PABPC4 PARD6B PAX3 PAXBP1 PCNA PCSK2 PIM1 PLK4 PLP1 PLXNC1 POLE2 PPAT PPT2 PRC1 PYROXD1 RAB27B RBMXL1 RLN2 RMI2 RNF144A RRM2 SDR16C5 SENP2 SERTM1 SLC16A7 SLC19A3 SLC1A4 SLC24A5 SLC39A6 SLC71A2 SLC7A5 SMARCC1 SMC2 SMC4 SNAP29 SPON2 SRPK1 SRSF6 SSX2IP TAC1 TAF4B TFAP2B THBD TIPARP TMEM164 TOP2A TRIM59 TRPM1 TSC22D2 TYR TYRP1 UBAP2 VEPH1 ZNF185 ZNF518B ZNF681 ZSCAN31
